Paper: PMC13726754
Source: Rummagene, which extracts columns of genes from supplementary tables. Genes are given as human symbols even where the study used another organism, and not in the table's order.

Column: deag145_supplementary_table_s2.xlsx-Supplementary_Table_S2-Supplementary_Table_S2_Gene_annotation_of_Top_EVOS_CpGs; deag145_supplementary_table_s2.xlsx-Supplementary_Table_S2-Unnamed_6
Genes (130): SACK1A, C14orf132, OR51A4, UBASH3A, PCCB, DAB1, CNOT1, HS3ST4, PLXDC2, INTS1, BCL11A, PRKAG2, HLA-DQB1, OR4L1, SORD, SPATC1L, MTHFD1L, RAB1B, GSTT4, CDH4, DNAJC5, EDARADD, RPL26, BANF1, SIM2, ZNF17, CTBP2, DIP2C, DTL, NARF, NADK2, SBK2, MRPL57, NUP42, NOTCH4, LYST, ATP10A, ZNF490, LAYN, IGF2R, DNAJC25-GNG10, ME3, ACOT1, RAP1GDS1, SFMBT1, SEPTIN6, DPYSL5, CENPS-CORT, GSTCD, AQP12B, SKA3, RNF213, CEP170, RHD, ACTN1, TMPRSS4, CELA1, CRCP, HEATR4, PLCH1, EIF1AD, SLC6A1, UPF3A, OR10AD1, PGA3, ERG, DCC, PRH1, INTS7, NRCAM, DCST2, CACNA1H, GMDS, FAM20C, AATF, CHMP1A, TRAPPC12, MSH5, SFTA2, NF1, CHTF18, ADGRL1, USP20, YLPM1, CTTN, RNFT2, OR51G1, NUP88, PDE2A, BAIAP3, RHCE, TBPL2, COL6A2, NRG1, DCST1, BTBD9, TSBP1, PFKP, SYNE3, MRNIP, TRIM2, CHIA, KDM4C, AP4M1, TM6SF1, MYOM2, NLRP1, FAM174B, HS3ST2, PHLPP1, ACOXL, GABRP, GSTT1, IFT140, PIK3C2G, PLEKHG5, KCNJ6, DNAH17, OR10AG1, ITPA, INPP5A, COL23A1, ANKRD16, TNFRSF25, IL2RA, GNG10, ALK, PIGG, SLC24A2, CENPS
